Paper: PMC4873825
Source: Rummagene, which extracts columns of genes from supplementary tables. Genes are given as human symbols even where the study used another organism, and not in the table's order.

Column: srep26342-s3.xls-XPEMB-1-Unnamed_5
Caption: Supplementary Table S2
Genes (147): CRHR2, ABI2, PTF1A, CHRND, CEP104, ACOT11, PRKAR1B, CCNC, TTC8, GALNTL6, CA5A, POLR3A, ADGRB3, FCRL3, ERP27, PRSS21, CEP295, RNGTT, CSMD1, TUBGCP3, SLC28A3, TMEM178B, SLC18A2, NUP107, ABTB3, LBR, BLTP1, MYH1, SRP14, PKP2, IQSEC2, HYCC1, DPPA4, PHF13, GRM1, RTL4, KCNK10, ACAT1, FGF9, RBMX2, NDUFS6, CUL3, MEIOB, HEY2, HECTD3, PKLR, KRTAP9-3, TTC21B, SPTBN1, MUC16, TMEM87A, FBXW7, ZNRF3, AKT1S1, NSMCE4A, PRPF18, CTLA4, SNF8, MACF1, ADAMTS19, GDF7, HCRTR2, SP100, OTOG, IGSF9B, NR5A2, DRC7, CFAP70, BAIAP2L1, MSMO1, RAPH1, GNB5, SLCO5A1, AKAP4, AK9, LGR6, TRIP6, CA12, RPS6KA5, DPP6, EOMES, USO1, CAPN11, CDC25A, LAMA5, VCPKMT, TESC, CLRN2, VCAN, RPP30, ACOX2, RSAD1, TECPR2, JMJD6, LIG3, MRO, DNAH6, TRIM3, PIP4K2A, B3GAT2, PACSIN3, SPINK5, CPEB3, SPATA31F1, AGTPBP1, DNAH9, RAD54L, RORA, TMEM201, ATP13A3, GNAT2, SLC30A6, SMAP2, FAM151B, FGD4, WDR72, EDA, SCARF1, PRR32, MTCL1, SELENOO, IZUMO2, DTNBP1, CHN2, TTLL2, FHAD1, SAMD13, GPRC5B, GP2, TRNT1, ANO4, VKORC1, C19orf18, FNDC1, CRBN, GYPA, CFAP46, PARP15, ATG7, SFSWAP, ZMAT1, APOB, DTL, FCMR, TIMM23, HNRNPA3, SLC7A9

Column: srep26342-s2.xls-XP3OS-Unnamed_5
Caption: Supplementary Table S1
Genes (187): TRAP1, LOXHD1, RABGAP1L, ZNF587, NFAT5, PIGQ, ANXA9, GCKR, RSAD1, OR5K1, CHORDC1, ZNF704, GINS2, TMEM268, FANCD2, COLGALT2, ZNF12, TASOR2, SMURF1, RNFT2, OGDH, MSL1, RCAN3, CASP10, HSP90B1, FGL2, RBMS3, SNX11, ADCYAP1R1, CERS3, ZNF142, PCDHB1, COL1A2, ANKRD7, TENM4, TM2D3, PPP4R2, FOXN4, LIPT1, FNBP1, KMT2A, ZNF716, TAL2, CNTN2, SCAF8, ZDHHC2, VWA2, NOTCH1, RTTN, LGALS4, MAP1A, SPIRE2, EIF4E, DMD, IL16, MPO, MOCOS, NOD2, UPF1, CRB2, KDM4B, TGFB2, CABLES2, SF3B2, F8, CLASP2, CDIN1, HLA-B, CDH24, TCF7, GATAD2A, ARHGEF7, MYO7B, MYBPHL, GOLIM4, HUNK, WDR35, DHX38, NEU4, CBFA2T2, UBR2, RDH8, MYH1, DLL3, ITIH6, ZNF514, ZXDA, ERI1, SCN3A, CLASP1, SPAG16, HSPBAP1, POU2F1, RYR2, PROC, CHKA, CREM, DNAJB7, MTCL1, GIMAP2, THRAP3, SLC1A7, TARS1, LRP1B, NFIC, CFAP221, METTL14, MAGEA12, CNP, METTL3, CNPY1, FMNL2, KDM1A, FBXO7, HACE1, DLEU7, GCN1, ASIC4, SCN10A, PBX1, TTC39A, ACAN, ZFYVE26, TRPM5, OXCT1, VNN2, MCTP1, MTERF3, GRIN1, PRR7, ANKRD39, AUTS2, TTN, CBR4, PLIN4, VAMP3, MBNL2, FARP1, MTHFD2L, SMS, PTPRG, BIRC6, DDX60, PDZD2, ARHGAP11B, USP30, TPPP, UNC80, ALK, EFHD2, ZBTB40, SYPL2, MYO5C, THSD7A, CD99L2, PTPRB, EAF1, TCHP, REG3A, COL7A1, PACS2, NRP1, CNTN5, DYNC1H1, DENND6A, TYW5, IGFL3, GSDMC, RALGPS1, GALNTL6, PLAGL2, TRIM45, C21orf91, DHX30, DNM3, C1orf50, JAK2, LAMC1, NDUFS8, CPAMD8, NF1, TPTE, RNF123, DNAJC28, HDAC4, PPFIA2, TANK
